Gene lists read by software from the paper's tables and supplementary files (Rummagene). Names were converted to human gene symbols, whatever the organism studied; row order is not kept.

Genes (50): OXR1, PTGFRN, CC2D2B, DHRS1, FUCA1, KCNK2, PKD2, FBXW8, LRP1B, PTPRM, NSMAF, CDC6, LRRK2, CNIH3, SSBP2, BMAL1, FOXP1, YIPF6, HEATR5A, PTPRN2, HSP90B1, NALCN, NID1, GALNT14, TBPL2, MFAP5, CDKAL1, MAP3K15, CHST9, KATNIP, COL24A1, RELN, APAF1, GPLD1, SH3D19, ALK, QTMAN, RMND5A, TRAPPC8, FBN2, DOCK7, WARS2, DROSHA, LYSMD1, UBE4B, ITGA1, LAMB1, AK9, AKAP6, VCPKMT
Column: 12983_2021_432_MOESM5_ESM.xlsx-Sheet1-Unnamed_7
Caption: the southwest group (AKT and WQ), represented by an arid and medium-altitude (elevation between 1**5**)  Additional file 5: Table S2. List of genes in the overlapping regions selected by the top 5% highest log2 (θπ ratio) and top 5% highest FST values for Yarkand hare populations from different environments

Paper: PMC8474959
